Source: Rummagene, which extracts columns of genes from supplementary tables. Genes are given as human symbols even where the study used another organism, and not in the table's order.

Genes (12): B4GALT1, FUT1, FUT4, FUT8, MAN2A1, MGAT1, MGAT2, MGAT3, MGAT4A, MGAT5, ST3GAL3, ST6GAL1
Column: v1.xml-Table_1-Genename

Paper: PMC7423600
